Paper: PMC11755891
Gene lists read by software from the paper's tables and supplementary files (Rummagene). Names were converted to human gene symbols, whatever the organism studied; row order is not kept.

Column: 12964_2025_2043_MOESM12_ESM.docx-0-Homo_sapiens_Protein_UniPort_ID_Sequence_identity
Genes (17): ROPN1L, RSPH3, RSPH9, NME5, CYB5D1, RSPH1, DYDC1, RSPH10B, AK8, RSPH6A, IQUB, PPIL6, DYNLL1, MORN3, DNAJB13, RSPH4A, RSPH14

Column: 12964_2025_2043_MOESM12_ESM.docx-0-Mus_Musculus_Protein_UniPort_ID_Sequence_identity
Genes (16): CYB5D1, ROPN1L, NME5, RSPH14, RSPH4A, DYNLL1, AK8, RSPH9, MORN3, RSPH1, DYDC1, RSPH6A, IQUB, DNAJB13, PPIL6, RSPH10B
